Paper: PMC8967882
Source: Rummagene, which extracts columns of genes from supplementary tables. Genes are given as human symbols even where the study used another organism, and not in the table's order.

Column: 42003_2022_3231_MOESM2_ESM.csv--intersections
Caption: FLT3, with increased expression (Z = 4.67, P = 2.98E−06) in the DLPFC (Table **1**)  Supplementary Data 1
Genes (7): CSGALNACT2, DHRS11, FLT3, MYO19, PDE6B, PIM1, TAF2

Column: 42003_2022_Article_3231.nxml--Gene
Caption: FLT3, with increased expression (Z = 4.67, P = 2.98E−06) in the DLPFC (Table **1**)  TWAS genes with association to Tourette’s syndromeFLT3DHRS11ATP6V0A2NEBMPHOSPH9FIP1L1CSGALNACT2
Genes (7): ATP6V0A2, CSGALNACT2, DHRS11, FIP1L1, FLT3, MPHOSPH9, NEB
